Source: Rummagene, which extracts columns of genes from supplementary tables. Genes are given as human symbols even where the study used another organism, and not in the table's order.

Genes (45): BTK, C3AR1, CCL2, CCL4L1, CCL5, CD14, CD247, CD3D, CD3G, CD48, CD74, CD86, CD8A, CSF1R, CTLA4, CXCL13, CYBB, FCER1G, GZMB, HCST, HLA-DMB, HLA-DPA1, HLA-DQA1, ICOS, IFI30, IFITM1, IL10RA, IL12RB1, IL21R, IL2RA, IL2RB, IL32, IL7R, ITGAL, ITGB2, ITK, LILRB3, LTB, MMP9, PTPRC, SEMA4B, SYTL1, TLR8, TNFSF13B, TYROBP
Column: Table_4.xlsx-Sheet1-Table_S4_Hub_genes_in_key_modules_related_with_pathplogical_stages
Caption: in the blue module. The detailed information of these hub genes are shown in **Table S4**  Click here for additional data file

Genes (1314): A2M, ABCC4, ACKR1, ACKR3, ACO1, ACTA1, ACTG1, ACVR1B, ACVR1C, ACVR2A, ACVR2B, ACVRL1, ADA2, ADAR, ADCYAP1R1, ADIPOQ, ADIPOR1, ADIPOR2, ADM, ADM2, ADRB1, ADRB2, ADRM1, AGER, AGRP, AGT, AGTR1, AGTR2, AHNAK, AIMP1, AKT1, AKT2, AKT3, ALB, AMBN, AMELX, AMH, AMHR2, ANGPT1, ANGPT4, ANGPTL1, ANGPTL2, ANGPTL3, ANGPTL4, ANGPTL5, ANGPTL6, ANGPTL7, ANOS1, ANXA6, AP3B1, APLN, APOBEC3A, APOBEC3C, APOBEC3F, APOBEC3G, APOBEC3H, APOD, APOH, APOM, AQP9, AR, ARAF, AREG, ARG2, ARRB1, ARTN, AVP, AVPR1A, AVPR1B, AVPR2, AZGP1, AZU1, B2M, BACH2, BCL10, BCL3, BDNF, BECN1, BID, BIRC5, BLNK, BMP1, BMP10, BMP15, BMP2, BMP3, BMP4, BMP5, BMP6, BMP7, BMP8A, BMP8B, BMPR1A, BMPR1B, BMPR2, BPHL, BPI, BPIFA1, BPIFA2, BPIFA3, BPIFB1, BPIFB2, BPIFB3, BPIFB4, BPIFB6, BPIFC, BRAF, BRD8, BST2, BTC, BTK, C3, C3AR1, C5, C5AR1, C5AR2, C8G, CACYBP, CALCA, CALCB, CALCR, CALCRL, CALR, CAMP, CANX, CARD11, CASP3, CAT, CBL, CBLB, CBLC, CCK, CCL1, CCL11, CCL13, CCL15, CCL16, CCL17, CCL18, CCL19, CCL2, CCL20, CCL21, CCL22, CCL23, CCL24, CCL25, CCL26, CCL27, CCL28, CCL3, CCL3L1, CCL3L3, CCL4, CCL4L1, CCL4L2, CCL5, CCL7, CCL8, CCN1, CCN2, CCR1, CCR10, CCR3, CCR4, CCR5, CCR6, CCR7, CCR8, CCR9, CD14, CD19, CD1A, CD1B, CD1C, CD1D, CD1E, CD209, CD22, CD244, CD247, CD28, CD320, CD3D, CD3E, CD3G, CD4, CD40, CD40LG, CD48, CD70, CD72, CD74, CD79A, CD79B, CD81, CD86, CD8A, CD8B, CDC42, CDH1, CDK4, CDNF, CER1, CETP, CGA, CGB1, CGB2, CGB5, CGB7, CGB8, CHGA, CHGB, CHP2, CHUK, CIITA, CKLF, CLCF1, CLDN4, CLEC11A, CLEC4M, CMA1, CMKLR1, CMTM1, CMTM2, CMTM3, CMTM4, CMTM5, CMTM6, CMTM7, CMTM8, CNTF, CNTFR, COLEC10, COLEC12, CORT, CR2, CRABP1, CRABP2, CREB1, CRH, CRHR1, CRHR2, CRIM1, CRIPTO, CRIPTO3, CRLF1, CRLF2, CRLF3, CRP, CSF1, CSF1R, CSF2, CSF2RA, CSF2RB, CSF3, CSF3R, CSH1, CSH2, CSHL1, CSK, CSPG5, CSRP1, CST4, CTF1, CTLA4, CTSB, CTSE, CTSG, CTSL, CTSS, CX3CL1, CX3CR1, CXCL1, CXCL10, CXCL11, CXCL12, CXCL13, CXCL14, CXCL16, CXCL17, CXCL2, CXCL3, CXCL5, CXCL6, CXCL8, CXCL9, CXCR2, CXCR3, CXCR4, CXCR5, CXCR6, CYBB, CYLD, CYSLTR1, CYSLTR2, DAXX, DCD, DCK, DDX17, DEFA1, DEFA3, DEFA4, DEFA5, DEFA6, DEFB1, DEFB103A, DEFB103B, DEFB104A, DEFB104B, DEFB105A, DEFB106A, DEFB106B, DEFB107A, DEFB108B, DEFB110, DEFB112, DEFB114, DEFB118, DEFB119, DEFB121, DEFB123, DEFB124, DEFB125, DEFB126, DEFB127, DEFB128, DEFB129, DEFB131A, DEFB134, DEFB136, DES, DHX58, DKK1, DLL4, DMBT1, DUOX1, DUOX2, EBI3, ECD, ECPAS, EDN1, EDN2, EDN3, EDNRA, EDNRB, EED, EGF, EGFR, EIF2AK2, ELAVL1, ELN, ENG, EPGN, EPO, EPOR, EPPIN, ERAP1, ERAP2, EREG, ESM1, ESR1, ESR2, ESRRA, ESRRB, ESRRG, F2R, F2RL1, FABP2, FABP3, FABP4, FABP5, FABP6, FABP7, FABP9, FAM3B, FAM3C, FAM3D, FAS, FASLG, FCER1G, FCGR2B, FCGR3A, FCGR3B, FCGRT, FCN2, FGA, FGF1, FGF10, FGF11, FGF12, FGF13, FGF14, FGF16, FGF17, FGF18, FGF19, FGF2, FGF20, FGF21, FGF22, FGF23, FGF3, FGF4, FGF5, FGF6, FGF7, FGF8, FGF9, FGFR1, FGFR2, FGFR3, FGFR4, FGFRL1, FGR, FLT1, FLT3, FLT3LG, FLT4, FOS, FPR1, FPR2, FSHB, FSHR, FURIN, FYN, GAL, GALP, GALR2, GALR3, GAST, GBP2, GCG, GCGR, GDF1, GDF10, GDF11, GDF15, GDF2, GDF3, GDF5, GDF6, GDF7, GDF9, GDNF, GFAP, GH1, GH2, GHR, GHRH, GHRHR, GHRL, GHSR, GIP, GIPR, GKN1, GLP1R, GLP2R, GMFB, GMFG, GNAI1, GNLY, GNRH1, GNRH2, GNRHR, GPER1, GPHA2, GPHB5, GPI, GPR17, GPR32, GRAP2, GRB2, GREM1, GREM2, GRK2, GRN, GRP, GSK3B, GUCA2A, GZMB, HAMP, HBEGF, HCK, HCST, HDAC1, HDGF, HDGFL3, HFE, HGF, HJV, HLA-A, HLA-B, HLA-C, HLA-DMA, HLA-DMB, HLA-DOA, HLA-DOB, HLA-DPA1, HLA-DPB1, HLA-DQA1, HLA-DQA2, HLA-DQB1, HLA-DRA, HLA-DRB1, HLA-DRB3, HLA-DRB4, HLA-DRB5, HLA-E, HLA-F, HLA-G, HMGB1, HMOX1, HNF4A, HNF4G, HRAS, HRG, HSP90AA1, HSP90AB1, HSPA1A, HSPA1B, HSPA1L, HSPA2, HSPA4, HSPA5, HSPA6, HSPA8, HTN1, HTN3, HTR1A, HTR3A, HTR3B, HTR3C, HTR3D, HTR3E, IAPP, ICAM1, ICAM2, ICOS, IFI30, IFIH1, IFITM1, IFNA1, IFNA10, IFNA13, IFNA14, IFNA16, IFNA17, IFNA2, IFNA21, IFNA4, IFNA5, IFNA6, IFNA7, IFNA8, IFNAR1, IFNAR2, IFNB1, IFNG, IFNGR1, IFNGR2, IFNK, IFNL1, IFNL2, IFNL3, IFNLR1, IFNW1, IGF1, IGF1R, IGF2, IGF2R, IKBKB, IKBKE, IKBKG, IL10, IL10RA, IL10RB, IL11, IL11RA, IL12A, IL12B, IL12RB1, IL12RB2, IL13, IL13RA1, IL13RA2, IL15, IL15RA, IL16, IL17A, IL17B, IL17C, IL17D, IL17F, IL17RA, IL17RB, IL17RC, IL17RD, IL17RE, IL18, IL18R1, IL18RAP, IL19, IL1A, IL1B, IL1R1, IL1R2, IL1RAP, IL1RN, IL2, IL20RA, IL20RB, IL21, IL21R, IL22, IL22RA1, IL22RA2, IL23A, IL23R, IL24, IL25, IL26, IL27, IL27RA, IL2RA, IL2RB, IL2RG, IL3, IL31, IL31RA, IL32, IL33, IL33R, IL36A, IL36B, IL36G, IL36R, IL36RN, IL37, IL38, IL3RA, IL4, IL4R, IL5, IL5RA, IL6, IL6R, IL6ST, IL7, IL7R, IL9, IL9R, ILK, INHA, INHBA, INHBB, INHBC, INHBE, INPP5D, INS, INS-IGF2, INSL3, INSL4, INSL5, INSL6, INSR, IREB2, IRF1, IRF3, IRF5, IRF7, IRF9, ISG15, ISG20, ISG20L2, ITGAL, ITGAV, ITGB2, ITK, JAG1, JAG2, JAK1, JAK2, JUN, JUND, KCNH2, KDR, KIR2DL1, KIR2DL3, KIR2DL4, KIR2DL5A, KIR2DS1, KIR2DS3, KIR2DS4, KIR2DS5, KIR3DL1, KIR3DL2, KIR3DL3, KITLG, KL, KLKB1, KLRC1, KLRC2, KLRC3, KLRC4, KLRD1, KLRK1, KNG1, KRAS, LACRT, LALBA, LANCL1, LAT, LBP, LCK, LCN1, LCN10, LCN12, LCN2, LCN6, LCN8, LCN9, LCP2, LEAP2, LECT2, LEFTY1, LEFTY2, LEP, LEPR, LGMN, LGR4, LGR5, LGR6, LHB, LHCGR, LIF, LIFR, LILRB3, LIMS1, LMBR1, LMBR1L, LPA, LRP1, LRSAM1, LTA, LTB, LTB4R, LTB4R2, LTBP1, LTBP3, LTBP4, LTBR, LTF, LYN, LYZ, MALT1, MANF, MAP2K1, MAP2K2, MAP3K14, MAP3K8, MAPK1, MAPK14, MAPK3, MAPK8, MAPT, MARCO, MASP1, MASP2, MBL2, MC1R, MC2R, MC3R, MC4R, MCHR1, MCHR2, MDK, MET, MIA, MICA, MICB, MIF, MLN, MLNR, MMP12, MMP9, MPL, MPO, MR1, MSR1, MSTN, MTNR1A, MTNR1B, MUC4, MUC5AC, MX1, MX2, MYDGF, NAMPT, NCK1, NCK2, NCR1, NCR2, NCR3, NDP, NDRG1, NEDD4, NENF, NEO1, NFAT5, NFATC1, NFATC2, NFATC3, NFATC4, NFKB1, NFKBIA, NFKBIB, NFKBIE, NFKBIZ, NFYA, NFYB, NFYC, NGF, NGFR, NLRX1, NMB, NMBR, NOD1, NOD2, NODAL, NOS1, NOX1, NOX3, NOX4, NOX5, NPFF, NPPA, NPPB, NPPC, NPR1, NPR3, NPY, NR0B1, NR0B2, NR1D1, NR1D2, NR1H2, NR1H3, NR1H4, NR1I2, NR1I3, NR2C1, NR2C2, NR2E1, NR2E3, NR2F1, NR2F2, NR2F6, NR3C1, NR3C2, NR4A1, NR4A2, NR4A3, NR5A1, NR5A2, NR6A1, NRAS, NRG1, NRG2, NRG3, NRG4, NRP1, NRP2, NRTN, NTF3, NTS, NUDT6, OAS1, OASL, OBP2A, OBP2B, OGFR, OGN, OLR1, OPRD1, OPRK1, OPRL1, OPRM1, ORM1, ORM2, OSGIN1, OSM, OSMR, OSTN, OXT, OXTR, PAEP, PAK1, PAK2, PAK3, PAK4, PAK5, PAK6, PCSK1, PCSK2, PDCD1, PDF, PDGFA, PDGFB, PDGFC, PDGFD, PDGFRA, PDGFRB, PDGFRL, PDIA2, PDIA3, PDK1, PDYN, PENK, PF4, PF4V1, PGC, PGF, PGLYRP1, PGLYRP2, PGLYRP3, PGLYRP4, PGR, PGRMC2, PI15, PI3, PIK3CA, PIK3CB, PIK3CD, PIK3CG, PIK3R1, PIK3R2, PIK3R3, PIK3R5, PLA2G2A, PLAAT4, PLAU, PLAUR, PLCG1, PLCG2, PLSCR1, PLTP, PLXNA1, PLXNA2, PLXNA3, PLXNB1, PLXNB2, PLXNB3, PLXNC1, PLXND1, PMCH, PML, PMP2, PNOC, POMC, PPARA, PPARD, PPARG, PPBP, PPIA, PPP3CA, PPP3CB, PPP3CC, PPP3R1, PPP3R2, PPY, PRDX1, PRDX2, PRF1, PRKCA, PRKCG, PRKCQ, PRL, PRLH, PRLHR, PRLR, PROC, PROCR, PROK1, PROK2, PRTN3, PSMB8, PSMC1, PSMC2, PSMC3, PSMC4, PSMC5, PSMC6, PSMD1, PSMD10, PSMD11, PSMD13, PSMD14, PSMD2, PSMD3, PSMD4, PSMD5, PSMD6, PSMD7, PSMD8, PSME1, PSME2, PSME3, PSPN, PTAFR, PTGDR, PTGDR2, PTGDS, PTGER1, PTGER2, PTGER3, PTGER4, PTGFR, PTGS2, PTH, PTH2, PTH2R, PTHLH, PTK2, PTK2B, PTN, PTPN11, PTPN6, PTPRC, PTX3, PYY, QRFP, R3HDML, RABEP1, RABEP2, RAC1, RAC2, RAC3, RAET1E, RAET1G, RAET1L, RAF1, RARA, RARB, RARG, RASGRP1, RASGRP3, RBP1, RBP2, RBP4, RBP5, RBP7, REG1A, REG3G, RELA, RELB, RETN, RETNLB, RFX5, RFXANK, RFXAP, RHOA, RIGI, RLN1, RLN2, RLN3, RNASE2, RNASE3, RNASE7, RNASEL, ROBO1, ROBO2, ROBO3, RORA, RORB, RORC, RSAD2, RXFP1, RXFP3, RXRA, RXRB, RXRG, S100A1, S100A10, S100A11, S100A12, S100A13, S100A14, S100A16, S100A2, S100A3, S100A5, S100A6, S100A7, S100A7A, S100A8, S100A9, S100B, S100G, S100P, S100Z, SAA1, SAA2, SBDS, SCG2, SCGB3A1, SCT, SCTR, SDC1, SDC2, SDC3, SDC4, SECTM1, SEMA3A, SEMA3B, SEMA3C, SEMA3D, SEMA3E, SEMA3F, SEMA3G, SEMA4A, SEMA4B, SEMA4C, SEMA4D, SEMA4F, SEMA4G, SEMA5A, SEMA5B, SEMA6A, SEMA6B, SEMA6C, SEMA6D, SEMA7A, SEMG1, SEMG2, SERPINA3, SERPIND1, SFTPA1, SFTPA2, SFTPD, SH2D1A, SH2D1B, SH3BP2, SHC1, SHC2, SHC3, SHC4, SKIC2, SLC10A2, SLC11A1, SLC22A17, SLC29A3, SLC40A1, SLIT1, SLIT2, SLPI, SLURP1, SOCS1, SOCS3, SOD1, SORT1, SOS1, SOS2, SP1, SPAG11A, SPAG11B, SPINK5, SPP1, SRC, SST, SSTR1, SSTR2, SSTR5, STAB2, STAT1, STAT3, STC1, STC2, STING1, SYK, SYTL1, TAC1, TACR1, TAFA1, TAFA2, TAFA3, TAFA4, TAFA5, TANK, TAP1, TAP2, TAPBP, TAPBPL, TBK1, TCF7L2, TCHHL1, TEC, TEK, TFR2, TFRC, TG, TGFA, TGFB1, TGFB2, TGFB3, TGFBR1, TGFBR2, TGFBR3, THBS1, THPO, THRA, THRB, TIE1, TINAGL1, TK2, TKFC, TLR1, TLR2, TLR3, TLR4, TLR7, TLR8, TMPRSS6, TMSB10, TMSB4X, TMSB4Y, TNC, TNF, TNFAIP3, TNFRSF10A, TNFRSF10B, TNFRSF10C, TNFRSF10D, TNFRSF11A, TNFRSF11B, TNFRSF12A, TNFRSF13B, TNFRSF13C, TNFRSF14, TNFRSF17, TNFRSF18, TNFRSF19, TNFRSF1A, TNFRSF1B, TNFRSF21, TNFRSF25, TNFRSF4, TNFRSF6B, TNFRSF8, TNFRSF9, TNFSF10, TNFSF11, TNFSF12, TNFSF13, TNFSF13B, TNFSF14, TNFSF15, TNFSF18, TNFSF4, TNFSF8, TNFSF9, TOR2A, TPM2, TPT1, TRAF3, TRH, TRHR, TRIM22, TRIM27, TRIM5, TRPC4AP, TSHB, TSHR, TSLP, TUBB3, TXK, TXLNA, TYK2, TYROBP, UBR1, UCN, UCN2, UCN3, ULBP1, ULBP3, UMODL1, UNC93B1, UTS2, UTS2B, VAV1, VAV2, VAV3, VCAM1, VDR, VEGFA, VEGFB, VEGFC, VEGFD, VGF, VIM, VIP, VIPR1, VIPR2, VTN, WFDC2, WFIKKN1, WNT5A, XCL1, XCL2, XCR1, ZAP70, ZC3HAV1, ZC3HAV1L, ZYX
Column: Table_1.xlsx-Sheet1-Table_S1_Immune-related_genes_for_co-expression_network_construction_in_this_study
Caption: included for WGCNA, the information of the 1,333 genes is shown in detail in **Table S1**  Click here for additional data file

Paper: PMC8378807
